Gene lists read by software from the paper's tables and supplementary files (Rummagene). Names were converted to human gene symbols, whatever the organism studied; row order is not kept.

Genes (8): CHD4, CHD5, HDAC1, HDAC2, MBD2, MBD3, MTA1, MTA2
Column: v1.xml-Table_1-A_CHD5_NuRD

Paper: PMC4487910
